Paper: PMC10020606
Gene lists read by software from the paper's tables and supplementary files (Rummagene). Names were converted to human gene symbols, whatever the organism studied; row order is not kept.

Column: fcell-11-1141331.nxml--Member
Caption: of ANXA and, to some extent, impairs ANXA proteins from binding to membrane patches (**Table 3**)  Inhibitors of ANXA family proteinANXA1ANXA2ANXA5ANXA7ANXA8Pan-inhibitors of ANXA
Genes (5): ANXA1 ANXA2 ANXA5 ANXA7 ANXA8
